Paper: PMC12742214
Gene lists read by software from the paper's tables and supplementary files (Rummagene). Names were converted to human gene symbols, whatever the organism studied; row order is not kept.

Column: fnut-12-1706055.nxml-Table_3-Genes
Genes (8): AIF1L, ATOH8, CRYAB, EGR3, SCARA5, TENT5B, TMEM160, TMEM273

Column: Table_6.xlsx-Sheet1-Unnamed_0
Genes (11): AIF1L, ATOH8, CRYAB, EGR3, KLF15, SCARA5, TENT5B, TGM2, TMEM160, TMEM273, TRPM2
